Paper: PMC9629374
Gene lists read by software from the paper's tables and supplementary files (Rummagene). Names were converted to human gene symbols, whatever the organism studied; row order is not kept.

Column: keac083_supplementary_data.docx-0-NPh; keac083_supplementary_data.docx-0-PLC
Caption: A semi-manual and an automated clustering strategy was performed (**Supplementary Fig. S1**)  Click here for additional data file
Genes (14): AZU1, BPI, CEACAM6, CEACAM8, CTSG, DEFA4, ELANE, LCN2, LTF, MMP8, MPO, MS4A3, OLFM4, RNASE2
